Paper: PMC10579371 (part 2 of 2)
Gene lists read by software from the paper's tables and supplementary files (Rummagene). Names were converted to human gene symbols, whatever the organism studied; row order is not kept.

Column: 41467_2023_42228_MOESM5_ESM.xlsx-Supp_Data_7-Unnamed_5
Caption: established an in-house informatics pipeline to detect common transposon integration sites (CISs) and identified **1**  Supplementary Data 1-7
Genes (810): ABHD2, ABL1, ACIN1, ACLY, ACO2, ACSM3, ACTN4, ACVR1B, ACVR2A, ADAM10, ADAMTSL3, ADD3, ADNP, AFAP1, AFDN, AFF4, AFTPH, AGGF1, AGO2, AHCYL1, AKAP13, AKAP8, AKAP9, AMBRA1, AMPD2, ANK2, ANKFY1, ANKHD1, ANKRD11, ANKRD17, ANKRD28, ANO6, ANXA7, AP1G1, AP2B1, APC, APLP2, ARAP2, ARFIP1, ARHGAP12, ARHGAP21, ARHGAP27, ARHGAP32, ARHGAP35, ARHGAP39, ARHGAP42, ARHGAP5, ARHGAP6, ARHGEF26, ARHGEF28, ARID1A, ARID1B, ARID2, ARID4A, ASCC2, ASH1L, ASXL1, ASXL2, ATAD2B, ATG4D, ATP10B, ATP13A3, ATP1A1, ATP2A2, ATP2B1, ATP7A, ATP8B1, ATP9B, ATXN2, ATXN7L1, AUTS2, AXIN1, B4GALT6, BACH1, BAIAP2L1, BAZ1B, BAZ2A, BCAR3, BCLAF1, BDP1, BIRC6, BMPR1A, BOC, BRD3, BRD4, BRD7, BRD8, BTAF1, BTBD7, BTN1A1, CACHD1, CACNA1D, CAMK1D, CAMK4, CAMTA1, CAND1, CAPRIN1, CARMIL1, CASP2, CCBE1, CCDC88C, CCM2, CCNT1, CDC40, CDC5L, CDH1, CDK13, CDK14, CELSR1, CERS6, CHD4, CHD7, CHL1, CLASP2, CLCN3, CLINT1, CLMN, CLOCK, CLTC, CLUH, CMIP, CNOT1, CNOT4, CNOT6, CNOT6L, CNTN5, CNTNAP3, COPS2, CPSF6, CREB3L1, CREBBP, CRPPA, CSDE1, CSE1L, CSNK1D, CSNK1G3, CSNK2A2, CSTF3, CTCF, CTDP1, CTNNA1, CTNND1, CUL1, CUX1, CYP2W1, DAAM1, DACH1, DCAF1, DCBLD1, DDX17, DDX42, DDX6, DENND2B, DENND6A, DGCR2, DHX15, DIDO1, DIP2B, DIS3, DLG1, DMXL1, DNAJC13, DNAJC7, DNM2, DOCK1, DOP1A, DPF2, DPP6, DPP8, DUOX1, DUSP22, DYM, DYRK1A, ECE1, ECPAS, EGFR, EHMT1, EIF3A, EIF3E, EIF4ENIF1, ELF1, ELL, EML4, ENPP1, EP300, EP400, EPB41L4A, EPB41L4B, EPC2, EPN1, EPS8, EPS8L3, ERBB2, ERBIN, ERI3, ERMP1, ERRFI1, ESYT2, ETV6, EVI5, EVL, EWSR1, EXPH5, EZH1, EZH2, FADS3, FAF1, FAM107B, FAM120A, FAM193A, FAR1, FARSA, FASTKD4, FAT1, FBRSL1, FBXO11, FBXO42, FBXW11, FBXW7, FCHO2, FER, FERMT1, FIP1L1, FKBP8, FNBP1, FNDC3A, FNDC3B, FOXJ3, FOXP1, FRK, FRMD4B, FRYL, FTO, FUBP1, FUBP3, FUT8, FXR1, G2E3, G3BP1, GAK, GALNT7, GAPVD1, GATAD2A, GBF1, GGNBP2, GLG1, GMPS, GNAQ, GOLGA4, GOLIM4, GORASP2, GPATCH8, GPBP1, GPC5, GSK3B, GTF2I, GTF2IRD1, HEATR5A, HECTD1, HECTD4, HEXB, HEXIM2, HIP1R, HIPK1, HIRA, HMGCR, HNF1B, HNF4A, HNRNPF, HNRNPUL1, HOOK1, HSD17B2, HTT, HUWE1, ICE2, IGF2BP2, IHO1, INCENP, INO80, INTS6, IPO5, IPO7, IQSEC1, IREB2, IRF2, ITCH, ITGA2, ITGA6, ITGB1, ITPR2, ITSN1, JARID2, JMJD1C, JMY, KANSL1, KAT6A, KAT7, KCNH8, KCNK1, KCNQ1, KDM1A, KDM2A, KDM3A, KDM5A, KHDC4, KIF13B, KIF1C, KIF23, KIF2A, KIF5B, KLHL11, KMT2C, KMT2E, KMT5B, KPNA1, KPNA3, KPNA4, KTN1, L3MBTL2, LARP1, LARP4, LARP4B, LATS1, LEMD3, LGR4, LMO7, LMTK2, LONP2, LPIN2, LRBA, LRIG1, LRIG2, LRIG3, LRRC41, LRRC7, LRRC8D, LRRFIP2, LRRK1, LSM14A, LSR, LTN1, LUC7L2, LUZP1, MACO1, MAD1L1, MAEA, MAGI1, MAGI2, MAGI3, MAML3, MAN1A2, MAP2K1, MAP2K4, MAP3K1, MAP3K12, MAP3K21, MAP4K3, MAP7, MAPK8, MAPK9, MARK2, MARK3, MARK4, MAST2, MATR3, MAU2, MBNL1, MBNL2, MBTPS1, MCC, MCM9, MCMBP, MCTP2, MDN1, MECOM, MECP2, MED13L, MED15, MED26, METAP2, MGA, MGAM, MGAT3, MIA2, MIB1, MICAL3, MICU2, MINK1, MKLN1, MLLT10, MLLT3, MLLT6, MORC3, MPRIP, MRPL39, MRTFA, MRTFB, MSL2, MTDH, MTMR12, MTMR3, MTUS1, MUC13, MYB, MYO10, MYO1D, MYO1E, MYO5B, MYO6, MYO7B, MYO9A, NAA15, NAA16, NAA25, NAA35, NACC2, NADK, NAV2, NCBP1, NCOA5, NCOR1, NECTIN3, NEDD4, NEDD9, NELL1, NEO1, NET1, NF1, NF2, NFATC3, NFE2L2, NFIA, NFIB, NFYC, NGLY1, NHLRC2, NIPBL, NOC2L, NOC3L, NOMO1, NONO, NOTCH2, NPAS3, NPEPPS, NR2C2, NR3C1, NRIP1, NRXN3, NSD1, NSD2, NSUN2, NT5C2, NUDCD1, NUMA1, NUP153, NUP98, OBI1, OLA1, OTUD4, OXA1L, OXSR1, PABPC1, PACS1, PACSIN2, PAK1, PAK2, PAN3, PANK4, PAPOLA, PARD3, PARG, PCDH1, PCF11, PCIF1, PCM1, PDCD4, PDCD6IP, PDE4D, PDE5A, PDE6A, PDE9A, PDIA3, PDLIM5, PDS5A, PDXDC1, PDZD8, PHF12, PHF2, PHLPP2, PIAS1, PICALM, PIK3R1, PIP4K2B, PKP4, PLCB3, PLCG1, PLCH1, PLEKHA3, PLEKHA5, PLEKHA7, PLEKHG3, PLS1, PNISR, POGZ, POLDIP3, PPARGC1B, PPFIA1, PPFIBP2, PPM1A, PPP1R12A, PPP2R1A, PPP2R2A, PPP2R3A, PPP2R5E, PPP4R1, PPP6C, PPP6R3, PRDM15, PRDM5, PRKCA, PRKCD, PRP4K, PRPF40A, PRRC2A, PSAP, PSD3, PSME4, PSPC1, PTEN, PTGFRN, PTK2, PTPN12, PTPN3, PTPRD, PTPRF, PTPRG, PTPRK, PUM1, PUM2, RABL6, RAD21, RAF1, RAI1, RALGAPA1, RALGAPA2, RALGAPB, RALGDS, RANBP2, RANBP3, RANBP9, RAP1GAP2, RAPGEF1, RAPGEF6, RASA1, RASA2, RASA3, RBBP6, RBM10, RBM12, RBM14, RBM25, RBM26, RBM27, RBM33, RBM47, RBM4B, RBM5, RBM6, RBMS1, RBPJ, RELN, RERE, RESF1, RFX7, RGMB, RIC1, RICTOR, RNF111, RNF139, RNF145, RNF169, RNF19A, RNF20, RNF43, ROCK2, ROR2, RPL22, RPRD2, RPS6KA3, RRBP1, RREB1, RSBN1, RSBN1L, RSF1, RTN3, RTN4, RUNX1, RXRA, SAFB, SAMD4B, SASH1, SBNO1, SBNO2, SCAF11, SCAF4, SCAF8, SCAP, SCML4, SCYL2, SEC63, SENP6, SERPINA11, SETD2, SETD5, SETDB1, SF3A1, SFI1, SFMBT1, SFPQ, SFSWAP, SH3BP1, SHQ1, SHROOM3, SIPA1L1, SIPA1L3, SKIC3, SLC12A2, SLC12A7, SLC25A3, SLC39A5, SLC44A1, SLC45A4, SLC9A1, SLF2, SLMAP, SLTM, SMAD1, SMAD2, SMAD3, SMAD4, SMARCA4, SMARCC1, SMARCC2, SMC5, SMG1, SMG6, SMOC2, SND1, SNRK, SNRNP70, SNX13, SNX27, SOCS6, SON, SORCS3, SORT1, SP3, SPEN, SPRED1, SPRED2, SPTBN1, SPTLC2, SRPK1, SRRM2, SRSF11, SRSF4, SRSF5, SRSF6, STAM2, STK24, STK39, STRN3, STT3A, STT3B, STXBP1, SYNCRIP, SYNE2, SYNJ2, SYNPO, TAB2, TAF4, TAF5, TAOK1, TAX1BP1, TBL1X, TBL1XR1, TCERG1, TCF12, TCF20, TCF25, TCF3, TCF4, TCF7, TCF7L2, TCP1, TDRD7, TENT2, TENT4B, TET3, TEX10, TEX2, TFDP1, TFRC, TGFBR2, TGS1, THOC1, THRAP3, THSD7A, THYN1, TIAL1, TJP1, TJP2, TLE3, TLE4, TLK1, TLK2, TM9SF2, TM9SF3, TMPRSS2, TMTC4, TNIK, TNKS, TNKS2, TNPO1, TNRC18, TNRC6A, TNRC6B, TNRC6C, TOP1, TOP2A, TOP2B, TOPORS, TOX, TRAF3IP2, TRAF7, TRAPPC10, TRAPPC8, TRDN, TRIM24, TRIM33, TRIM39, TRIO, TRPC4AP, TRPM7, TSR1, TTC14, TTC17, TUT7, TXNDC11, TXNRD1, UBAP2, UBE2Q1, UBE3A, UBQLN1, UBR3, UBR5, UHRF2, URI1, USP10, USP15, USP24, USP3, USP34, USP43, USP47, USP48, USP6NL, USP7, USP9X, UTP6, VANGL1, VGLL4, VPS13B, VPS13D, VPS53, VPS54, WAC, WAPL, WDR33, WNK1, WWC1, XIAP, XPO1, XPO4, XPO6, XPO7, XRN2, YEATS2, YLPM1, YTHDF2, YTHDF3, ZAN, ZBTB33, ZBTB38, ZBTB7B, ZC3H13, ZC3H3, ZDHHC4, ZDHHC5, ZFP64, ZFR, ZFX, ZGPAT, ZMIZ1, ZMYM2, ZNFX1, ZNRF3, ZRANB1, ZRANB2, ZZZ3

Column: 41467_2023_42228_MOESM5_ESM.xlsx-Supp_Data_7-Unnamed_6
Caption: established an in-house informatics pipeline to detect common transposon integration sites (CISs) and identified **1**  Supplementary Data 1-7
Genes (200): ABI1, ABL1, ACVR1B, ACVR2A, AFDN, AFF4, AGO2, ANKRD11, APC, ARFRP1, ARHGAP35, ARHGEF28, ARID1A, ARID1B, ARID2, ARID4A, ASXL1, ASXL2, ATP1A1, ATXN2, AXIN1, BMPR1A, BRD3, BRD4, CACNA1D, CAMTA1, CARM1, CBFB, CDC42, CDH1, CDKN2A, CEP43, CHD4, CHIC2, CLTC, CNOT3, CREB3L1, CREBBP, CRKL, CSDE1, CTCF, CTNNA1, CUX1, DDX5, DDX6, DEK, DIS3, DNM2, DUSP22, E2F3, EED, EGFR, EIF3E, EIF4E, ELL, EML4, EP300, EP400, ERBB2, ERRFI1, ETNK1, ETV6, EWSR1, EZH1, EZH2, FAF1, FAT1, FBXO11, FBXW7, FIP1L1, FNBP1, FOXP1, FRS2, FUBP1, FUS, GATA6, GMPS, GNA13, GNAQ, GNB1, GSK3B, GTF2I, HIRA, HNRNPA2B1, IFNGR1, IRF2, JARID2, KAT6A, KDM5A, KIF5B, KMT2C, KTN1, LARP4B, LATS1, LMNA, LPP, LRIG3, MAP2K1, MAP2K4, MAP3K1, MAPK1, MCL1, MECOM, MGA, MGAM, MIB1, MLLT10, MLLT3, MLLT6, MRTFA, MYB, NADK, NCOR1, NF1, NF2, NFE2L2, NFIB, NONO, NOTCH2, NSD1, NSD2, NT5C2, NUMA1, NUP98, PAK1, PCM1, PDPK1, PICALM, PIK3R1, PLCG1, PPARG, PPP1CB, PPP2R1A, PPP2R2A, PPP4R2, PPP6C, PRKAR1A, PTEN, PTPN2, PTPRD, PTPRK, RAD21, RAF1, RALGDS, RANBP2, RASA1, RBM10, RELN, RHEB, RHOA, RICTOR, RNF43, RPL22, RRAS2, RUNX1, RXRA, RYBP, SDHAF2, SETD2, SETD5, SETDB1, SFPQ, SH2B3, SHQ1, SMAD2, SMAD3, SMAD4, SMARCA4, SMG1, SND1, SPEN, SPOP, SPRED1, SRSF3, SS18, STK11, TAF15, TBL1XR1, TCF12, TCF3, TCF7L2, TET3, TFRC, TGFBR2, TLE3, TLE4, TMPRSS2, TOP1, TRAF7, TRIM24, TRIM33, UBR5, VEGFA, XIAP, XPO1, YAP1, YWHAE, YY1, ZMYM2, ZNRF3

Column: 41467_2023_42228_MOESM5_ESM.xlsx-Supp_Data_7-Unnamed_7
Caption: established an in-house informatics pipeline to detect common transposon integration sites (CISs) and identified **1**  Supplementary Data 1-7
Genes (471): ABCC4, ABI1, ABL1, ACIN1, ACVR1B, ACVR2A, ADAMTSL3, ADCY8, AFDN, AFF1, AFF4, AGO2, AKAP13, AKAP9, AMBRA1, ANK2, ANKHD1, ANKRD11, ANKRD17, APC, ARAP2, ARFRP1, ARHGAP21, ARHGAP32, ARHGAP35, ARHGAP42, ARHGAP5, ARHGEF26, ARHGEF28, ARID1A, ARID1B, ARID2, ARID4A, ASH1L, ASXL1, ASXL2, ATAD2B, ATP10B, ATP13A3, ATP1A1, ATP7A, ATP8B1, ATP9B, ATRN, ATXN2, AUTS2, AXIN1, BAZ1A, BAZ1B, BAZ2A, BCLAF1, BDP1, BIRC6, BLTP2, BMPR1A, BOC, BRD3, BRD4, BRD8, BTAF1, BTBD7, CACHD1, CACNA1D, CAMTA1, CAND1, CARM1, CARMIL1, CBFB, CCDC88C, CDC42, CDH1, CDKN2A, CELSR1, CHD4, CHD7, CHIC2, CHL1, CLTC, CLUH, CNOT1, CNOT3, CNTNAP3, CREB3L1, CREBBP, CRKL, CSDE1, CTCF, CTNNA1, CTNND1, CUX1, DAAM1, DDX5, DDX6, DEK, DENND5B, DHX15, DIDO1, DIP2B, DIS3, DMXL1, DNAJC13, DNM2, DOCK1, DOP1A, DOT1L, DPP6, DSP, DUOX1, DUSP22, E2F3, ECPAS, EED, EGFR, EIF3A, EIF3E, EIF4E, ELL, EML4, EP300, EP400, EPHA6, EPN1, ERBB2, ERBIN, ERRFI1, ETNK1, ETV6, EVI5, EWSR1, EXPH5, EZH1, EZH2, FAF1, FAM193A, FAT1, FBXO11, FBXW7, FER, FIP1L1, FNBP1, FOXP1, FRS2, FRYL, FUBP1, FUS, G3BP1, GAK, GAPVD1, GATA6, GBF1, GMPS, GNA13, GNAQ, GNB1, GOLGA4, GPATCH8, GSK3B, GTF2I, HECTD1, HECTD4, HIP1R, HIRA, HNRNPA2B1, HOXA3, HTT, HUWE1, IFNGR1, IRF2, ITGA6, ITPR2, ITSN1, JARID2, JMJD1C, KANSL1, KAT6A, KCNH8, KDM3B, KDM5A, KDM6A, KIAA0232, KIAA1217, KIF13B, KIF5B, KMT2C, KMT2E, KMT5B, KRAS, KTN1, LARP4B, LATS1, LGR4, LMNA, LMO7, LPP, LRBA, LRIG1, LRIG3, LRP1B, LRP4, LRRC7, LRRFIP2, LRRK1, LUZP1, MAGI1, MAGI2, MAP2K1, MAP2K4, MAP3K1, MAP3K12, MAP3K21, MAP7, MAPK1, MARK4, MAST2, MATR3, MCC, MCL1, MCTP2, MDN1, MECOM, MED13, MED13L, MGA, MGAM, MIB1, MICAL3, MINK1, MLLT10, MLLT3, MLLT6, MPRIP, MRTFA, MSI2, MYB, MYO10, MYO1E, MYO6, MYO7B, MYO9A, NAA25, NADK, NAV2, NCBP1, NCOA3, NCOA5, NCOR1, NEDD4, NEDD9, NELL1, NEO1, NF1, NF2, NFE2L2, NFIB, NHSL1, NIPBL, NLRP4, NOMO1, NONO, NOTCH2, NRIP1, NRXN3, NSD1, NSD2, NT5C2, NUMA1, NUP98, OTUD4, PAK1, PAXBP1, PCF11, PCM1, PCNX1, PDPK1, PDS5A, PHF2, PHRF1, PIAS1, PICALM, PIK3R1, PLCB3, PLCG1, PLCH1, PLEKHA5, PNISR, POGZ, PPARG, PPFIA1, PPP1CB, PPP1R13B, PPP2R1A, PPP2R2A, PPP4R2, PPP6C, PPP6R3, PRDM15, PRDM2, PRDM5, PRKAR1A, PRPF40B, PRRC2A, PSME4, PTEN, PTK2, PTPN12, PTPN2, PTPRD, PTPRG, PTPRK, PUM1, RAD21, RAF1, RAI1, RALGAPA1, RALGAPA2, RALGAPB, RALGDS, RANBP2, RAP1GDS1, RAPGEF6, RASA1, RASA2, RBBP6, RBM10, RBM27, RBM33, RERE, RESF1, RFX7, RHEB, RHOA, RICTOR, RNF111, RNF20, RNF43, ROCK2, ROR2, RPL22, RPRD2, RRAS2, RSF1, RUNX1, RXRA, RYBP, SAFB, SASH1, SBNO1, SBNO2, SCAF11, SCAF4, SCAF8, SDHAF2, SDHB, SENP6, SEPTIN9, SETD2, SETD5, SETDB1, SFI1, SFPQ, SFSWAP, SH2B3, SHROOM2, SHROOM3, SIN3A, SIPA1L1, SIPA1L3, SKIC3, SLC12A2, SLC12A7, SLC45A4, SMAD2, SMAD3, SMAD4, SMARCA4, SMC5, SMG1, SMG6, SND1, SNX13, SON, SORCS3, SPEN, SPOP, SPRED1, SPTBN1, SRCAP, SRRM2, SRSF3, SS18, STK11, SUPT16H, SYNE2, SYNJ2, SYNPO, TAF15, TBL1XR1, TCERG1, TCF12, TCF20, TCF3, TCF4, TCF7L2, TET3, TEX10, TFEB, TFRC, TGFBR2, THOC1, THRAP3, THSD7A, TJP1, TJP2, TLE3, TLE4, TMPRSS2, TNIK, TNKS, TNKS2, TNPO1, TNRC18, TNRC6A, TNRC6B, TNRC6C, TOP1, TOP2B, TOPBP1, TOPORS, TP53, TRAF7, TRAPPC8, TRDN, TRIM24, TRIM33, TRIO, TRPM7, TTC14, TUT7, UBE3A, UBR3, UBR5, USP24, USP34, USP43, USP48, USP7, USP9X, VEGFA, VPS13B, WDR33, WNK1, WWC1, XIAP, XPO4, YLPM1, YWHAE, YY1, ZAN, ZC3H13, ZFC3H1, ZFHX3, ZFR, ZMYM2, ZNF106, ZNF24, ZNF292, ZNF384, ZNF609, ZNF638, ZNFX1, ZNRF3
